Gene lists read by software from the paper's tables and supplementary files (Rummagene). Names were converted to human gene symbols, whatever the organism studied; row order is not kept.

Genes (12): LEP, MPZL2, TNFRSF9, TMEM26, EBF3, ZIC1, UCP1, FBXO31, LHX8, SHOX2, TBX1, HOXC9
Column: nihms440353.nxml--Gene
Caption: as EVA1, EBF3, FBXO31; and one that is up-regulated (UCP1, ZIC1, LHX8). Factor analysis (**Table 1**)  Factor analysis showing Varimax rotated components of human BAT lineage marker genesaUCP1LHX8ZIC1TNFRSF9TMEM26SHOX2TBX1MPZL2HOXC9EBF3FBXO31LEPVariance (%)Cumulative Variance (%)

Paper: PMC3650129
